Paper: PMC9534766
Source: Rummagene, which extracts columns of genes from supplementary tables. Genes are given as human symbols even where the study used another organism, and not in the table's order.

Column: 41588_2022_1178_MOESM4_ESM.xlsx-STable5-Unnamed_3
Caption: test for multiple variant sets. For example, to test the largest gene (TTN) with **1**  Supplementary Tables 1–12
Genes (19): CFB, DBH, BRCA2, ATF6B, GPRIN1, LDLR, HLA-DQA2, SAPCD1, PAM, HOXB13, SAMHD1, GCK, HLA-DRB1, DDR1, IGSF9B, LY6G6F, GPSM3, APOB, IL33

Column: 41588_2022_1178_MOESM4_ESM.xlsx-STable9-Unnamed_5
Caption: test for multiple variant sets. For example, to test the largest gene (TTN) with **1**  Supplementary Tables 1–12
Genes (338): PGC, PLK2, ANKRD11, MICB, UGT1A7, TARS2, CRISPLD1, APOA1, HJURP, IRF8, C6orf136, NOTCH4, ADRA1B, TRIM64B, TUBB1, MC1R, EPB41, SLFN14, TYR, PLA2G12A, GFI1B, MUC3A, NLRP3, PLIN1, PLEK, FIRRM, TMPRSS6, PLD1, LIPG, CDK10, HECTD4, ACAN, CISH, HAPLN3, DDN, ZFAT, PRRC2A, OTUD4, NELFCD, OCA2, SCMH1, LY75, FANCA, CXCL6, TYRP1, SPTA1, HBM, GNB2, UGT1A4, SETD1B, CPNE7, NOX4, OR13C8, TFRC, TUBA1C, GATA5, MC4R, EXOC3L4, ADCY9, IL18RAP, SEC23B, TTN, SAMHD1, ACSF3, PAPPA, VPS9D1, TSBP1, ARPC2, ANGPTL8, ALOX15, SPAG5, DPEP1, AGER, SMARCA4, DRC4, APOC3, APOB, SPATA2L, USP40, IHH, FIBIN, PAPPA2, ADH1B, ZNF276, SHBG, HLA-B, TACR3, RPL5, UNC5D, MFSD2B, SLC6A19, PABPN1L, HIGD1B, APEH, ABTB1, GHRH, TTK, SPIRE2, GMPR, DNMT1, TASOR, NR1H3, PKLR, TMEM81, RASAL3, DGKD, KDM2B, TIPE2, CRISPLD2, HBA2, CAVIN2, NPR3, SLC22A3, SLC22A31, SH2B3, CDSN, LCAT, FCGRT, TNFRSF13B, ANGPTL2, CAD, ADAMTS3, LPL, TRPM8, ANK1, MEPCE, NHERF2, ADAMTS10, MTMR11, SPATA33, FGF2, HAL, GALNS, RASA2, HLA-C, DISP1, MROH2A, MEPE, TSC22D4, CEBPE, IL11, HSPA1B, SNX8, DTL, IL17RA, NKPD1, SMAD6, JAK2, IGLL5, ATAT1, TENT5C, ADAMTS12, FCGR3A, SAMD4A, LAPTM5, ACO1, SNED1, LY6G6F, ITPR3, CD36, SCUBE3, POLR1H, AXL, SLCO1B1, PRDM7, ASXL1, SLCO1B3, DOCK8, TRPC4AP, RIPOR3, NAA25, FBN2, HBB, ALB, NF1, ERCC4, STAB1, PRELID3B, HLA-DRB1, IL5, DDX39B, STC2, GRAMD2A, LY75-CD302, CYP51A1, TMC8, RASA3, ZNF778, ITGB2, CSF3R, ITGA2B, MPO, SLC24A5, E2F8, ACAD10, BRD10, JMJD1C, CBFA2T3, UGT1A9, GIGYF2, PACC1, HERC2, KALRN, TRIM10, HSPA9, SAG, CD300LG, NICOL1, THPO, FLNB, KLF1, DBH, ADAMTSL4, MED25, TFR2, GP1BB, TCF25, DDR1, PCSK9, FGFR3, PIEZO1, NUBP2, GNL1, HLA-DRB5, RALGDS, DOK2, ZNF229, TUBB3, JAML, SMIM29, PTPRJ, GPSM3, TEAD3, SPSB3, EPO, CREB3L3, ACSL6, RAB44, UGT1A8, CHEK2, NOP14, APOE, ADAMTS4, CPD, UGT1A5, MYH9, ADAMTS6, MYOC, RHOF, PRKRA, CKAP2L, ATR, SBNO2, CETP, NANOG, ZC3H18, ABCA1, NECTIN2, TNXB, ACTG1, TMEM150B, NHERF1, NPC1, IL33, SCARB1, CERS2, PRRC2C, CALR, CDH15, NEU2, IQGAP2, ABCB6, PVR, ADAMTSL2, ABCG5, ATG4C, FBXL19, OMA1, RIPOR1, SPHK1, SBNO1, CUX2, CLIP1, LIPC, GP1BA, NBN, LIMS1, PKD1, UGT1A1, MOB3C, GIPR, GH1, NKD2, CFB, SLC12A7, CCR3, DENND2C, SPG7, SLC45A2, TRIM31, NPAS4, OR6F1, UGT1A6, S1PR4, LDLR, TAP2, GYG1, NPR2, IGF2BP2, PHC3, TET2, UGT1A10, ANGPTL3, APOA5, PDE3B, MPL, LRP5, ARHGAP25, MC3R, ADAMTS17, UGT1A3, BRAP, CSF2RB, GP9, NCOA6, POLR1G, SLC4A1, ATG16L1, NBEAL2, PRB4, FLT3, PTPRH, CXCR2, COL4A4, NKTR, NOSTRIN, DDR2, FCGR2B

Column: 41588_2022_1178_MOESM4_ESM.xlsx-STable10-Unnamed_5
Caption: test for multiple variant sets. For example, to test the largest gene (TTN) with **1**  Supplementary Tables 1–12
Genes (66): EGFL8, TTN, BRCA2, CHD1, PKD2, PSMB9, NOSTRIN, APC, NOC2L, IGFBP7, OR2W1, LRRC32, GPSM3, FLG, LDLR, SRSF2, JAK2, PAM, COL2A1, PRRC2A, NECTIN1, CTDP1, MDC1, ZSCAN16, MAS1L, CYP21A2, LY6G6F, ERAP2, HOXB13, MICB, NKAPL, CALR, HSPA1B, ASXL1, NF1, ABCG5, ATF6B, SAMHD1, PIEZO1, CHEK2, GCK, PALB2, TET2, CNTNAP3B, GPRIN1, MYOC, APOB, HLA-DQA2, KCNC1, COL4A4, TUBAL3, MIP, HLA-G, PKD1, PDCD1LG2, PRB4, DDX39B, MITF, MLH1, CDKN2A, HLA-DQB1, ZDHHC13, BRCA1, IGLL5, CFB, HLA-DRB1

Column: 41588_2022_1178_MOESM4_ESM.xlsx-STable11-Unnamed_5
Caption: test for multiple variant sets. For example, to test the largest gene (TTN) with **1**  Supplementary Tables 1–12
Genes (23): GCK, KCNC1, CDSN, PKD2, LEO1, VARS1, HLA-E, PIEZO1, SAPCD1, GTPBP4, MIP, ACAA2, NECTIN1, DDR1, MRPL15, TTK, CNTNAP3B, PDCD1LG2, MLH1, LRRC32, TUBAL3, APC, CDKN2A

Column: 41588_2022_1178_MOESM4_ESM.xlsx-STable12-Unnamed_5
Caption: test for multiple variant sets. For example, to test the largest gene (TTN) with **1**  Supplementary Tables 1–12
Genes (77): TUBA1A, GH1, ANGPTL2, MICB, ANK1, FGF2, CDSN, SLC4A1, HLA-DRB5, NRM, FCGR2B, ATXN2, JAK2, GIPR, PTPRJ, ARPC1B, SCMH1, SAG, SAPCD1, NF1, CREB3L3, GATA5, PTH1R, CLEC3A, CD226, APOB, IL11, ERMAP, LIMS1, GSE1, IGLL5, PCDHGA9, HLA-DRB1, NBEAL2, CLPTM1, UNC5D, IKZF2, TTN, HSCB, TRIM31, SCUBE3, E2F4, SNX8, TSSK4, ANO1, APEH, ANKRD11, PCSK1, NPC1, NOTCH4, SYPL2, PCDHGA2, NR1I3, ADAMTSL2, SLC12A2, LY6G6C, NFASC, PACC1, NKAPL, PILRA, RASA3, EXD1, GPR35, TSBP1, ST3GAL4, SMAD6, MYB, DDX39B, RALGDS, PAM, HLA-B, SYDE2, TTK, PAPPA, S1PR4, GP1BB, MOB3C
